Gene lists read by software from the paper's tables and supplementary files (Rummagene). Names were converted to human gene symbols, whatever the organism studied; row order is not kept.

Genes (16): CDK2 CCNE2 CCNB2 KIF11 MCM5 CDK1 MCM2 GINS4 ORC1 CCNA1 MCM4 PCNA CDC45 CTRL MCM6 MCM3
Column: 41467_2026_71009_MOESM7_ESM.xlsx-Fig_S4-Unnamed_1

Paper: PMC13172007
